Gene lists read by software from the paper's tables and supplementary files (Rummagene). Names were converted to human gene symbols, whatever the organism studied; row order is not kept.

Genes (13): DIO1, GPX1, GPX2, GPX3, TXNRD3, GPX4, TXNRD2, TXNRD1, DIO3, SEPHS2, DIO2, MSRB1, GPX6
Column: ADVS-11-2404073-s001.docx-0-Name

Paper: PMC11267378
